Gene lists read by software from the paper's tables and supplementary files (Rummagene). Names were converted to human gene symbols, whatever the organism studied; row order is not kept.

Genes (1916): AAGAB, AAK1, AASDHPPT, ABCA5, ABCC4, ABCC5, ABCC9, ABCD3, ABCD4, ABCE1, ABHD13, ABHD17C, ABHD2, ABI1, ABI3BP, ABLIM2, ACADL, ACAP2, ACBD5, ACER3, ACOT13, ACOT2, ACOX1, ACSL3, ACTC1, ACTN2, ACTR10, ACTR3, ACTR3B, ACVR1, ACVR1C, ACVR2B, ADAM12, ADAM17, ADAM22, ADAM9, ADARB2, ADCY7, ADH7, ADISSP, ADNP, ADO, AEBP2, AFAP1, AFF1, AFF2, AFF3, AFF4, AGGF1, AGK, AGO2, AGPAT1, AGPS, AGR3, AICDA, AK2, AKAP1, AKAP10, AKAP5, AKR1D1, AKT3, ALCAM, ALDH5A1, ALG10B, ALK, AMBRA1, AMD1, AMDHD1, AMER2, AMFR, AMOTL2, ANAPC16, ANGPT1, ANGPTL1, ANGPTL5, ANK3, ANKDD1B, ANKH, ANKIB1, ANKRD1, ANKRD13C, ANKRD18A, ANKRD28, ANKRD33B, ANKRD45, ANKRD46, ANKRD50, ANKRD52, ANKS1A, ANLN, ANO4, ANO5, ANO6, ANP32E, AOX1, AP1AR, APAF1, APH1A, APOL6, APPBP2, APPL1, ARAP2, ARF1, ARF4, ARFGEF1, ARGLU1, ARHGAP19, ARHGAP26, ARHGAP29, ARHGAP39, ARHGEF18, ARHGEF26, ARHGEF3, ARHGEF6, ARID1A, ARID2, ARID4A, ARK2N, ARL13B, ARL14EP, ARL15, ARL4A, ARL4D, ARL5A, ARL5B, ARL6IP5, ARL6IP6, ARL8A, ARMC1, ASAP1, ASAP2, ASNSD1, ASTN2, ASXL3, ATF6, ATF7IP, ATG14, ATL2, ATL3, ATOSA, ATP10D, ATP11A, ATP11B, ATP11C, ATP13A3, ATP2A2, ATP2B4, ATP2C1, ATP6V0A2, ATP7B, ATP8A1, ATP9A, ATRN, ATRNL1, ATXN1, ATXN2, ATXN3, AVL9, AZIN1, B3GALNT1, B3GALNT2, B3GALT2, B3GAT1, B3GNT5, B4GALT4, B4GALT6, BAALC, BACE1, BAG5, BANF1, BARD1, BBS5, BBS7, BBX, BCAP29, BCAR1, BCAT1, BCKDHB, BCL2L1, BCL2L10, BCOR, BDH2, BDP1, BEND4, BLCAP, BLM, BLOC1S2, BLOC1S6, BMAL2, BMP3, BMPR1A, BMPR2, BMX, BNC2, BNIP2, BNIP5, BOD1L1, BPTF, BRD10, BRD9, BROX, BRWD1, BSN, BTAF1, BTBD10, BTBD7, BTG2, BTG3, BTNL9, BZW1, C12orf75, C15orf40, C16orf46, C17orf58, C18orf54, C21orf91, C2CD2, C2orf15, C2orf42, C2orf66, C4orf46, C4orf51, C5orf15, C5orf24, C5orf63, C6orf89, CABLES2, CACNA2D1, CACNB4, CADM2, CALB1, CALCRL, CALU, CAMK1D, CAND1, CANX, CAPN7, CAPRIN1, CAPZA1, CARD8, CARTPT, CASC3, CATSPER1, CBFA2T3, CBFB, CBL, CBLL1, CCAR1, CCDC102B, CCDC117, CCDC125, CCDC14, CCDC71L, CCDC73, CCL28, CCL3L3, CCNA2, CCNC, CCND1, CCND2, CCNT1, CCNYL1, CCSER2, CD163, CD1D, CD38, CD47, CD86, CDC42EP3, CDC5L, CDH10, CDH6, CDK17, CDK5R2, CDK6, CDK8, CDKN1B, CDKN1C, CDX2, CDYL, CDYL2, CECR2, CELF2, CELF3, CELSR2, CENPI, CEP15, CEP41, CHAC2, CHIC1, CHL1, CHML, CHMP1B, CHRDL1, CHSY1, CHUK, CIP2A, CKAP2, CLASP2, CLCC1, CLCN5, CLDN11, CLDN12, CLEC7A, CLINT1, CLK4, CLMN, CLOCK, CLPX, CLSTN1, CLUH, CMTM4, CNBP, CNEP1R1, CNKSR2, CNN3, CNOT12, CNOT6L, CNOT7, CNOT8, CNTD1, CNTN3, CNTN5, CNTN6, CNTNAP2, CNTNAP4, COG2, COG6, COL1A1, COL4A1, COL4A5, COMMD10, COMMD9, COPS2, COPS3, COQ10A, COX15, COX6B2, COXFA4, CPEB1, CPEB2, CPEB3, CPEB4, CPM, CPNE8, CPSF6, CPSF7, CRADD, CREB1, CREB3L2, CREB5, CREBBP, CREBZF, CREM, CRHBP, CRIM1, CRIPT, CRISP1, CRISP2, CRISPLD1, CROT, CRTC3, CRY1, CS, CSNK1A1, CSNK1G1, CSNK1G3, CSNK2B, CSRNP3, CTBS, CTCF, CTDSPL2, CTNND1, CTSS, CUL3, CUL4B, CUL5, CXCL14, CXCL5, CXCR4, CYB5D1, CYP1B1, CYP20A1, CYP24A1, CYP26A1, CYP27C1, CYP2U1, CYP4V2, CYP8B1, CYTH1, CYTIP, DACT1, DAG1, DAZ1, DAZ2, DAZ3, DAZ4, DAZL, DBI, DCAF12L1, DCAF8L1, DCBLD2, DCDC2, DCK, DCLK1, DCLRE1B, DCLRE1C, DCP1A, DCTD, DCTN5, DCUN1D1, DCUN1D4, DCUN1D5, DCX, DDA1, DDX4, DDX46, DDX55, DDX6, DDX60, DENND4B, DENND4C, DENND5A, DENND5B, DEPDC1B, DHFR, DHX32, DICER1, DIMT1, DIP2B, DIS3L2, DLEU7, DLG1, DLL1, DLL4, DMD, DMRTA1, DMRTC1, DMRTC1B, DMXL2, DNAAF9, DNAI4, DNAJA2, DNAJB1, DNAJB11, DNAJB14, DNAJB4, DNAJB5, DNAJB7, DNAJC19, DNAL1, DND1, DNM1L, DNMT1, DNMT3B, DOCK3, DOCK4, DOCK9, DOK6, DPP10, DPP8, DPY19L1, DPY19L2, DPY19L3, DPY30, DR1, DRD1, DSG1, DTD1, DTNA, DUOXA1, DUS4L, DUSP18, DUSP19, DYNC1LI2, DYRK1A, DYRK2, E2F2, EBF1, EEF1A1, EEIG1, EFEMP1, EFNA2, EGR3, EIF1AX, EIF1AY, EIF4B, EIF5A2, ELAVL1, ELAVL2, ELK3, ELL2, ELMOD2, ELOVL2, ELOVL4, EMB, EMC1, EML5, ENAH, ENPP2, ENTPD1, ENTPD4, EPC1, EPG5, EPHA7, EPOR, ERBB2, ERBB3, ERCC6, EREG, ERGIC2, ERI2, ERP44, ESR1, ESRP1, ESRRG, ETF1, ETNK1, ETS1, EVI5, EXOC5, EXOSC9, EYA3, F2R, FAM107B, FAM110B, FAM114A2, FAM120A, FAM161A, FAM169A, FAM171B, FAM177A1, FAM220A, FAM24B, FAM3C, FAM76B, FAM81A, FANCC, FAT1, FAT4, FBLN2, FBXL17, FBXL20, FBXL4, FBXO11, FBXO43, FBXO47, FBXO8, FBXW11, FBXW2, FBXW7, FCER1A, FCHO2, FER, FERMT2, FGD5, FGD6, FGF12, FGF14, FGFR1OP2, FGFR2, FGFR3, FHDC1, FKBP5, FLCN, FLI1, FLRT2, FMNL2, FMR1, FNDC3B, FNIP1, FOS, FOXJ1, FOXJ3, FOXK1, FOXN2, FOXO1, FOXP2, FPGT, FRMD3, FRMD5, FRMD6, FRS2, FRY, FSBP, FSD1L, FSTL1, FSTL5, FTH1, FUBP1, FUT1, FUT4, FXR1, FYN, FYTTD1, FZD1, FZD6, G2E3, G3BP1, GABBR2, GABPA, GABPB2, GABRA4, GABRB2, GABRB3, GABRG1, GABRP, GADD45A, GALNT2, GALNT3, GAS1, GATAD1, GATM, GBP2, GCH1, GCLC, GCLM, GDF10, GEM, GFI1, GFPT1, GGCX, GIGYF2, GIMAP1, GIPC2, GJA3, GK5, GKAP1, GLCCI1, GLCE, GLIPR1L2, GLT1D1, GLUL, GLYR1, GMCL1, GNA11, GNAI1, GNAI3, GNAQ, GNB1, GNB4, GNE, GNG2, GNG7, GNL3L, GOLPH3, GORAB, GOSR1, GPATCH2, GPC4, GPC6, GPD2, GPR137B, GPR137C, GPR153, GPR155, GPR160, GPR180, GPR37, GPR63, GPR82, GPR88, GPRIN3, GRAMD1C, GRB2, GRIA2, GRID2, GRIK4, GRIN2A, GRM3, GRM6, GRPEL2, GSE1, GSK3B, GSPT1, GSTM3, GTF2A1, GTF2B, GTF2I, GTF2IRD1, GTF3C3, GTF3C4, GTPBP1, GUCA1B, GUCY1A2, GULP1, H3-3B, HACE1, HAND1, HAPLN1, HAPLN3, HBEGF, HCFC1, HDAC2, HDAC4, HDAC9, HDX, HECTD2, HELZ, HERC3, HERPUD2, HIF1A, HIGD1A, HIGD2A, HIPK2, HIVEP3, HLCS, HLF, HMGB1, HMGB3, HMGCR, HMGCS1, HMGN1, HMGN3, HNRNPC, HNRNPF, HNRNPR, HOOK3, HOXA3, HOXA5, HOXA9, HOXC13, HOXD13, HPRT1, HPS1, HPSE, HS3ST3A1, HS6ST2, HSBP1, HSD17B13, HSPA4, HSPA9, HSPE1-MOB4, HUWE1, HYCC1, HYCC2, IBSP, ICA1L, ICAM5, IDE, IDS, IER2, IFFO2, IFI16, IFIT5, IFNAR1, IFRD1, IFT54, IFT56, IGF2BP3, IGFBP3, IGFBPL1, IGSF5, IGSF8, IKZF1, IKZF2, IKZF3, IKZF5, IL15, IL1R1, IL1RAP, IL22RA2, IL6ST, ING3, INO80D, INPP4A, INPP4B, INPP5A, INPP5F, INTS10, INTS3, INTS7, INVS, IPMK, IPO5, IPO8, IPO9, IQGAP2, IRAK2, IREB2, IRS2, IRX2, ITGA6, ITGAE, ITGAV, ITPRIPL2, IVNS1ABP, JAK2, JARID2, JCAD, JMY, JRKL, KALRN, KANSL1, KATNAL1, KBTBD4, KCMF1, KCNJ13, KCNJ2, KCNJ3, KCNQ5, KCNS2, KCTD10, KCTD12, KCTD16, KCTD3, KDELR1, KDSR, KHDRBS3, KHSRP, KIAA0232, KIAA0408, KIAA0586, KIAA1210, KIF21A, KIF5B, KIN, KITLG, KLB, KLF11, KLF3, KLF5, KLF8, KLHDC10, KLHL11, KLHL15, KLHL24, KLHL28, KLHL29, KLHL32, KLHL36, KLHL4, KLHL5, KLHL6, KLHL7, KLHL9, KLRG1, KNTC1, KPNA1, KPNA4, KRAS, KRIT1, KRT222, KRT26, KRTAP4-3, L2HGDH, LACTB, LAMA5, LAMB1, LAMP2, LAMTOR3, LARP4, LARP4B, LATS1, LBR, LDAF1, LEKR1, LEMD3, LEPROTL1, LHX9, LIFR, LIG4, LIMS1, LIN28B, LIN7A, LIN7C, LIPG, LLGL2, LMAN1, LNX1, LONRF2, LPAR4, LPCAT2, LPGAT1, LPP, LRCH2, LRFN3, LRGUK, LRIT3, LRP11, LRRC27, LRRC28, LRRTM4, LSM11, LSM14A, LSM8, LYSMD2, LYSMD3, LZIC, MACROD2, MAF, MAFB, MAFG, MAGOHB, MAK16, MAL2, MAML1, MAML3, MANEA, MAP2K4, MAP3K1, MAP3K2, MAP3K4, MAP3K5, MAP3K7, MAP3K9, MAPDA, MAPK1, MAPK1IP1L, MAPK6, MAPK8, MAPKAPK2, MAPKAPK5, MARCKSL1, MARK1, MAT2B, MATR3, MBNL1, MBNL2, MBNL3, MBOAT2, MBTD1, MBTPS1, MCC, MCF2L2, MCL1, MCTP1, MCTS1, MDC1, MDFIC, MDM4, MDN1, MECP2, MED12, MED13, MED13L, MED30, MED6, MEF2C, MELK, MEP1A, METAP1, METTL9, MEX3B, MEX3C, MFAP2, MFAP3, MFAP3L, MFN1, MGAT5, MIA3, MIB1, MICAL3, MID1, MID2, MIER1, MITF, MKLN1, MKNK2, MKRN1, MKRN3, MLH3, MLLT11, MLLT3, MMD, MMGT1, MN1, MOB1A, MOB1B, MOB4, MOCS2, MON2, MORC3, MOSPD1, MPHOSPH9, MPZL1, MPZL2, MPZL3, MRPL20, MRPL4, MRPL44, MRPL49, MRPS11, MRPS5, MSANTD3-TMEFF1, MSI2, MSTN, MTDH, MTFMT, MTMR4, MTR, MTRF1L, MTSS1, MXRA5, MYBL1, MYC, MYEF2, MYH11, MYNN, MYO6, N4BP2, N4BP2L1, N4BP2L2, NAA15, NAA30, NAA50, NAB1, NABP1, NAMPT, NANOGNB, NANP, NAP1L1, NAPEPLD, NAPG, NCAPD2, NCAPG2, NCOA3, NCOR1, NDST1, NDST3, NDUFC2-KCTD14, NECAB1, NEGR1, NEK1, NEK7, NEO1, NETO1, NFAT5, NFATC3, NFIA, NFKBIZ, NFU1, NFYA, NFYB, NHLH2, NHS, NIN, NIPA1, NKX2-1, NKX2-5, NLGN1, NLRP4, NMT2, NOC3L, NOL4, NOTCH1, NOTCH2, NOVA1, NOVA2, NPM3, NQO1, NR2C2, NR3C1, NR3C2, NRBP2, NRG2, NRIP1, NRL, NTF3, NTN4, NTRK2, NUCKS1, NUDT11, NUDT21, NUF2, NUFIP2, NUP107, NUP50, NUP62CL, NUP98, NUS1, OAF, OAT, OCLN, OGFRL1, OGT, ONECUT2, OPHN1, OR12D3, OR7D2, ORC4, OSBPL10, OSBPL1A, OSBPL3, OSBPL8, OSMR, OSTM1, OTOR, OTUD3, OTUD7B, OTX1, OTX2, OXGR1, OXR1, P2RY1, P2RY10, PABIR2, PADI4, PAG1, PALM2AKAP2, PALS1, PAN3, PANK4, PAPOLA, PAQR3, PARG, PARP1, PARP12, PARP15, PARP16, PARP8, PBX1, PCBP4, PCDH11X, PCDH11Y, PCDH15, PCDH20, PCDHB12, PCDHB15, PCGF3, PCGF5, PCMTD1, PCSK2, PDCD6IP, PDCL3, PDE10A, PDE12, PDE1C, PDE4D, PDE5A, PDE6D, PDE7A, PDGFRL, PDIK1L, PDK3, PDK4, PDPN, PDS5A, PDS5B, PDZD2, PELI1, PELI2, PEX13, PEX19, PEX5L, PFKFB2, PGAP1, PGM3, PGR, PGRMC1, PGRMC2, PHACTR2, PHACTR4, PHC3, PHF14, PHF2, PHF20L1, PHF23, PHIP, PHKB, PHTF2, PID1, PIGM, PIGN, PIK3CA, PIK3IP1, PIK3R1, PIK3R3, PITPNB, PITPNM3, PITX2, PKHD1, PKN2, PLAC8L1, PLAG1, PLAGL2, PLAT, PLCXD3, PLD5, PLEKHA2, PLEKHA8, PLEKHB2, PLEKHG1, PLEKHM3, PLRG1, PLXNA4, PM20D2, POLE, POMGNT1, POPDC3, POU4F2, PPARGC1B, PPFIA1, PPFIBP1, PPM1B, PPM1K, PPP1CC, PPP1R14B, PPP1R16B, PPP1R1A, PPP1R1C, PPP1R3B, PPP2R2B, PPP2R2D, PPP2R5E, PPP3CA, PPP4C, PPP4R2, PPP6C, PPP6R2, PRC1, PRCP, PRKAA1, PRKAA2, PRKACB, PRKAR1A, PRKCA, PRKCB, PRKCI, PRKG1, PRKG2, PRMT1, PRMT3, PROS1, PRP4K, PRPF38A, PRPF38B, PRPF6, PRR5, PRRC1, PRSS35, PRTFDC1, PRTG, PSD3, PSIP1, PSMA1, PSMD11, PSME3, PSPC1, PTAR1, PTBP2, PTBP3, PTGS2, PTH2R, PTK7, PTN, PTPDC1, PTPN14, PTPN4, PTPN5, PTPRB, PTPRD, PTPRG, PTPRK, PTPRZ1, PUM2, PURG, PUS7, PXDN, PYGO1, QKI, QTMAN, RAB11FIP1, RAB11FIP2, RAB23, RAB27A, RAB27B, RAB2A, RAB3C, RAB40B, RAB4A, RAB5B, RAB6B, RAB8B, RAB9A, RABEP1, RABL3, RAC1, RAD54B, RAF1, RAG1, RAI14, RALYL, RANBP1, RANBP3L, RAP1B, RAP2B, RAPGEF5, RAPGEF6, RAPH1, RARB, RASA2, RASEF, RASGRF1, RASGRP1, RASSF8, RB1, RBBP4, RBBP5, RBBP8, RBBP9, RBL2, RBM12B, RBM18, RBM20, RBM22, RBM24, RBM27, RBM44, RBM8A, RBMS2, RBMS3, RBPJ, RC3H1, RCHY1, RECK, RECQL, REDIC1, REEP1, REEP3, REPS1, REV1, RFK, RFT1, RFWD3, RFX3, RFX8, RGS7BP, RHOQ, RHOT1, RHOU, RICTOR, RIMBP2, RIMKLB, RIMOC1, RIMS1, RIMS2, RIOK1, RIOK3, RIT2, RLIM, RNF111, RNF139, RNF150, RNF169, RNF180, RNF207, RNF217, RNF6, RNGTT, ROBO1, ROCK1, ROCK2, RORA, RPA3, RPAP3, RPE, RPGR, RPGRIP1L, RPIA, RPRD1A, RPRD2, RPS3, RPS6KA3, RPS6KA6, RRAS2, RRH, RRM2B, RRP15, RSBN1, RSPRY1, RTKN2, RTN4RL1, RYBP, RYK, RYR3, SACK1B, SACS, SAMD8, SANBR, SAP18, SAR1B, SASS6, SATB1, SATB2, SBK1, SBNO1, SCAF11, SCAI, SCCPDH, SCG2, SCLT1, SCN9A, SCYL2, SDK1, SEC16B, SEC22C, SEC23A, SEC62, SEH1L, SEL1L, SEMA3A, SEMA4B, SEMA6A, SEMA6D, SENP7, SEPHS1, SEPSECS, SERBP1, SERINC3, SERPINB1, SERPINB2, SERPINB7, SERPINB8, SERPINB9, SERTAD2, SESN1, SESN3, SETBP1, SETD6, SETD7, SEZ6L, SF3B3, SFPQ, SGCB, SGCZ, SGMS1, SGMS2, SGPP1, SH3BP2, SH3GLB1, SH3TC2, SHPRH, SHQ1, SHROOM3, SIAH1, SIAH2, SIDT2, SIGLEC1, SIK1, SIX4, SKAP2, SKI, SKIC3, SKIL, SLAIN2, SLC10A4, SLC10A7, SLC12A2, SLC16A1, SLC16A4, SLC16A7, SLC17A2, SLC17A8, SLC19A2, SLC1A2, SLC20A1, SLC24A1, SLC25A16, SLC25A21, SLC25A24, SLC25A30, SLC25A36, SLC25A44, SLC26A4, SLC2A12, SLC2A13, SLC30A7, SLC30A9, SLC35B4, SLC35D1, SLC35D3, SLC36A4, SLC38A1, SLC39A10, SLC39A14, SLC44A1, SLC44A5, SLC45A4, SLC4A10, SLC4A7, SLC4A8, SLC5A3, SLC6A3, SLC7A11, SLC7A14, SLC7A2, SLC9A1, SLC9A7, SLCO4C1, SLCO5A1, SLIT3, SLITRK1, SLITRK4, SLK, SLX4IP, SMAD1, SMAD2, SMAD4, SMAD6, SMARCA5, SMARCAD1, SMC1B, SMC2, SMC5, SMC6, SMCHD1, SMCR8, SMTNL2, SMURF1, SMURF2, SNAPC1, SNCA, SNRNP48, SNW1, SNX14, SNX16, SNX18, SNX2, SNX27, SNX30, SNX6, SOAT1, SOCS1, SOCS4, SOCS5, SOCS6, SON, SORBS1, SORCS1, SORL1, SOS2, SOST, SOSTDC1, SOX11, SOX2, SOX21, SOX6, SP4, SPAG9, SPDYE1, SPIRE1, SPOCK3, SPPL3, SPRED1, SPRY2, SPRY4, SPTLC3, SQLE, SRD5A1, SRFBP1, SRGAP2, SRI, SRP54, SS18, SSH2, SSPN, SSR1, SSTR2, SSU72, ST18, ST6GAL1, ST6GALNAC3, ST6GALNAC5, ST8SIA1, ST8SIA4, STAG2, STAM2, STARD13, STARD4, STEAP2, STIM2, STK24, STK4, STOX2, STRA6, STRBP, STRN, STRN3, STX11, STX12, STX16, STX17, STX6, STX7, STXBP5, STXBP6, SUB1, SUFU, SUGT1, SUPT7L, SUSD5, SUZ12, SV2A, SYAP1, SYNCRIP, SYNJ1, SYNPO2, SYT1, SYT14, SYT4, SYTL4, TACC1, TAF4, TAF5, TAF9B, TAOK1, TBC1D1, TBC1D15, TBC1D22B, TBC1D24, TBL1X, TBL1XR1, TBP, TBR1, TBX18, TBX2, TC2N, TCEA1, TCF7L1, TCF7L2, TDG, TECTB, TET2, TET3, TFAM, TFDP1, TFPI2, TFRC, TGDS, TGFBR1, THOC2, THRB, THSD7B, THUMPD1, TIA1, TIAL1, TIGD3, TJP1, TJP2, TLE4, TLK1, TLL1, TLR10, TM2D3, TM4SF4, TM7SF3, TM9SF3, TMC7, TMCC1, TMCC3, TMCO1, TMED2, TMED4, TMEFF1, TMEFF2, TMEM106B, TMEM131, TMEM132B, TMEM135, TMEM145, TMEM154, TMEM165, TMEM170A, TMEM170B, TMEM181, TMEM33, TMEM41B, TMEM50A, TMEM50B, TMEM64, TMEM65, TMEM67, TMEM86A, TMOD2, TMPO, TMPRSS11D, TMPRSS11F, TMTC1, TMX1, TMX2, TNFSF11, TNFSF8, TNPO1, TNRC6A, TNRC6B, TOMM5, TOP1, TOR1AIP1, TOX, TOX3, TP53BP2, TP53INP1, TPPP, TPT1, TRDN, TRHDE, TRIM2, TRIM23, TRIM28, TRIM32, TRIM33, TRIM36, TRIM5, TRIP12, TRPC1, TRUB1, TSC22D2, TSLIG2, TSLP, TSPAN9, TTC14, TTC28, TTYH2, TWF1, TWSG1, TXK, TXNDC9, TXNIP, TXNRD3, UACA, UBAC2, UBE2A, UBE2B, UBE2D1, UBE2H, UBE2W, UBN1, UBN2, UBR5, UBR7, UBXN2A, UBXN2B, UBXN4, UFM1, UGCG, UGDH, UGT3A1, UHMK1, UMPS, UNC5D, UNKL, USH2A, USP13, USP15, USP24, USP25, USP32, USP37, USP38, USP42, USP46, USP49, USP53, USP9X, USP9Y, UTP23, UTRN, UTY, UXS1, VAPA, VASP, VAV2, VCPIP1, VEZF1, VGLL3, VHL, VKORC1L1, VPS13B, VPS13C, VPS37A, VPS4B, WASF1, WBP4, WDR33, WDR36, WDR37, WDR44, WDR5, WDR82, WEE2, WNK3, WNT5A, WNT9B, WSB1, WTAP, WWC3, WWTR1, XIAP, XIRP1, XPNPEP3, XPO4, XPR1, XRN1, XRN2, XTBD1, XYLT1, YAF2, YBX1, YES1, YIPF4, YIPF6, YLPM1, YOD1, YPEL2, YPEL5, YTHDC1, YTHDF1, YTHDF3, YWHAG, YWHAZ, ZBED4, ZBTB1, ZBTB10, ZBTB18, ZBTB2, ZBTB21, ZBTB22, ZBTB24, ZBTB33, ZBTB34, ZBTB41, ZBTB44, ZC3H12C, ZCCHC14, ZDBF2, ZDHHC17, ZDHHC21, ZDHHC8, ZEB1, ZEB2, ZFAND5, ZFHX3, ZFHX4, ZFP30, ZFP36, ZFR, ZFX, ZFYVE16, ZIC2, ZKSCAN1, ZMAT2, ZMAT3, ZMIZ1, ZMPSTE24, ZMYM2, ZMYM3, ZMYM4, ZMYND19, ZNF117, ZNF140, ZNF148, ZNF189, ZNF200, ZNF234, ZNF236, ZNF24, ZNF264, ZNF28, ZNF292, ZNF322, ZNF326, ZNF333, ZNF334, ZNF33A, ZNF33B, ZNF365, ZNF367, ZNF382, ZNF423, ZNF460, ZNF469, ZNF492, ZNF493, ZNF507, ZNF516, ZNF529, ZNF546, ZNF550, ZNF561, ZNF562, ZNF566, ZNF568, ZNF587B, ZNF607, ZNF609, ZNF610, ZNF615, ZNF620, ZNF621, ZNF639, ZNF644, ZNF652, ZNF678, ZNF680, ZNF681, ZNF682, ZNF701, ZNF704, ZNF706, ZNF710, ZNF713, ZNF714, ZNF740, ZNF750, ZNF800, ZNF805, ZNF850, ZNF860, ZNHIT6, ZNRF2, ZRANB1, ZSCAN23, ZSWIM6, ZYG11B, ZZEF1
Column: 12967_2024_5876_MOESM4_ESM.xlsx-hsa-miR-548aq-3p-Unnamed_7; 12967_2024_5876_MOESM7_ESM.xlsx-hsa-miR-548aq-3p-Unnamed_7

Genes (67): ACOT2, ADISSP, AFAP1, ALK, AMDHD1, ANKDD1B, ARHGAP39, ASTN2, CDKN1C, CECR2, CELSR2, CNOT12, COL1A1, COQ10A, DLL1, DNMT3B, EPOR, FBLN2, FUT1, FZD1, GADD45A, GPR137C, GPR153, GPR88, HAPLN3, HBEGF, HOXA3, HS3ST3A1, ICAM5, IRAK2, IRS2, LAMA5, LRFN3, MAFB, MED30, MEX3B, MN1, NRBP2, OAF, OTX1, PPP1R14B, PRR5, PTH2R, PTK7, PTPN14, PTPRG, RAI14, RNF207, SIGLEC1, SIK1, SLC10A4, SMAD1, SMAD6, SOCS1, SV2A, TBC1D24, TIGD3, TJP2, TPPP, TSPAN9, UNKL, WWTR1, YPEL2, ZMYND19, ZNF264, ZNF367, ZNF750
Column: 12967_2024_5876_MOESM4_ESM.xlsx-hsa-miR-548aq-3p-Unnamed_15; 12967_2024_5876_MOESM7_ESM.xlsx-hsa-miR-548aq-3p-Unnamed_14

Genes (70): ABHD17A, ABI1, AJM1, ARCN1, ARPC3, BLM, BLNK, BPTF, CD86, CEP152, CHIC1, CHORDC1, CSNK1G1, DAAM1, DCAF6, DCUN1D4, DQX1, EIF2AK1, EMSY, FSTL4, FYB1, GAPT, GLTPD2, HAT1, HMGN3, HNRNPH3, INO80D, KCTD20, LCA5L, MCM6, MMP23B, MNDA, MRPL39, MT-ATP8, MT-CO1, MT-CO2, MT-CO3, MT-CYB, MT-ND1, MT-ND4, NEMF, NFIA, NSA2, NUP160, PCBP2, PDS5B, PLAG1, PNISR, PNPLA4, PRRC2C, R3HDM1, RAB1A, RAB25, RPAP3, RPRD2, SASS6, SBNO1, SDAD1, SDHAF3, SMARCAD1, SMARCE1, SMIM15, SRRM1, TPD52, TRAK2, TRPC5, TTC17, USO1, YBX1, ZNF860
Column: 12967_2024_5876_MOESM5_ESM.xlsx-black-ABCB4

Genes (675): ABCB6, ABHD13, ABHD8, ABTB2, ABTB3, ACADS, ACAP2, ACAP3, ACD, ACOT2, ACP4, ADAT3, ADCK2, ADCY3, ADGRF3, ADM2, AIFM3, ALDH16A1, ALDH1B1, ALKBH7, ALOX15B, AMDHD2, AMH, AMN, ANAPC2, ANGEL2, ANKLE1, ANKRD16, ANKRD37, ANKRD53, ANKS3, ANTKMT, ARHGAP33, ARHGEF10L, ARMC5, ARMC6, ART1, ARVCF, ASF1A, ASGR1, ASPSCR1, ATG5, ATP13A4, ATP1A3, ATP5F1D, ATP8B3, AURKAIP1, AVPI1, B3GALT6, B3GAT3, B4GALNT4, B4GAT1, BAD, BCAS4, BEND4, BFSP2, BIRC2, BLOC1S4, BOP1, BORCS6, BRAT1, BRD3OS, BRF1, BRICD5, BRSK2, C11orf58, C15orf62, C16orf86, C16orf90, C17orf67, C19orf25, C1orf122, C1orf159, C21orf91, C8G, C8orf58, C8orf82, CABLES1, CABP7, CACFD1, CACNA1A, CACNA1C, CACNB3, CACTIN, CAPN10, CAPN15, CARD14, CARD9, CCDC102A, CCDC106, CCDC167, CCDC194, CCDC24, CCDC61, CCDC78, CCDC85B, CCSER2, CD248, CD320, CD96, CDC16, CDHR5, CDK18, CDK7, CDKN2A, CDPF1, CDT1, CENPN, CENPX, CEP83, CERCAM, CFAP184, CFD, CHLSN, CHMP6, CHPF, CHRNG, CHST14, CHST2, CHTF18, CIAO3, CIMAP1A, CITED4, CLCN2, CLEC2L, CLIC3, CLIP2, CMTR2, CNOT12, COA5, COG6, COL11A2, COL23A1, COMMD4, COMTD1, CPLANE2, CPLX1, CPTP, CRB2, CRB3, CRBN, CRELD2, CROCC, CROCC2, CRYZL1, CTIF, CTU1, CTU2, CUL1, CUX2, CXCR3, CYB561, CYP20A1, CYP2D6, CYP4F22, D2HGDH, DAB2IP, DAGLA, DALRD3, DBNDD1, DCXR, DENND4A, DENND6B, DGCR6L, DLGAP3, DLL1, DMPK, DNAAF2, DNAAF5, DNAJB14, DNLZ, DNPH1, DOC2A, DOCK11, DOCK7, DOHH, DOK4, DPYSL4, DTYMK, DUSP23, DUSP8, DYNC2I2, EBNA1BP2, EBPL, ECI1, EFNB1, EIF1B, ELK4, ELP5, EMID1, EMILIN1, ENDOG, ENO3, EPPK1, ERBIN, ERFL, EXD3, F8A1, F8A2, F8A3, FAAH, FAAP20, FAHD1, FAM133B, FAM174C, FAM184B, FAM186A, FAM20C, FAM50B, FAM53A, FANCL, FASN, FBXL14, FBXL15, FBXL6, FBXL8, FBXW9, FCSK, FDX2, FDXR, FGFR1, FGFRL1, FOSB, FOXD4L1, FOXJ3, FOXP3, FRS3, FSCN2, FSTL3, FUCA1, FZD1, GADD45A, GET4, GGN, GHDC, GNAO1, GPBAR1, GPC1, GPER1, GPR137, GPR150, GPR37L1, GPRIN1, GRAMD1B, GRIN2C, GRPEL2, GTF2A2, H2AC14, H2AX, H3C13, H3C14, H3C15, H3C6, H3C7, H3C8, H4C1, H4C9, HAAO, HACL2, HAPLN3, HAVCR1, HES6, HEXD, HGH1, HID1, HMG20B, HNRNPDL, HOMER1, HOXB2, HPS6, HRAS, HSPA12B, HSPB9, HSPBP1, HSPG2, HYAL3, IDUA, IER5L, IFRD2, IFT140, IGFALS, IGFBP4, IGFLR1, IL17RC, IL27, IL4I1, IL6ST, ILDR1, INAFM1, IPO4, IRAK2, IRF2BP1, ITGA3, IZUMO4, JCHAIN, JMJD8, JOSD2, KCNH3, KCNK13, KCNK5, KCTD17, KIFC2, KLF8, KLRD1, KNDC1, KPNA3, KRABD3, LAGE3, LAMA5, LDHD, LENG9, LEPR, LGALS3BP, LGR4, LIME1, LKAAEAR1, LLGL1, LMNTD2, LMTK3, LRFN4, LRP5, LRRC14, LRRC24, LRRC3, LRRC4B, LRRC56, LTBP4, LTC4S, LYPLA1, MAFB, MAGOH, MAMDC4, MAP3K10, MARVELD1, MAST1, MBNL3, MBTD1, MCRIP1, MED30, MEF2B, METRN, METTL26, MEX3D, MFSD12, MGAT3, MIB2, MIEF2, MIIP, MMP11, MN1, MPND, MRE11, MROH1, MRPL19, MRPL41, MRPL53, MRPL55, MRPS26, MRTFB, MSANTD1, MSH4, MT-ATP6, MTIF2, MTLN, MVD, MYO15A, N4BP2L2, NAALADL1, NAGPA, NAGS, NAT14, NCBP2AS2, NDOR1, NDUFB7, NDUFS8, NEK1, NELFB, NFKBID, NGFR, NHERF2, NHLRC4, NIPBL, NKAPL, NLGN2, NME3, NOA1, NOG, NOL11, NOL3, NOS3, NOTCH4, NOXA1, NPIPA6, NR1D2, NR2F6, NRAS, NRBP2, NRIP1, NRIP2, NTN1, NTSR1, NUBP2, NUDT18, NUDT22, NUDT8, OAF, OGFOD2, OLIG1, OPRL1, OXT, P3H4, PAFAH1B3, PANK3, PAOX, PAQR4, PARD6A, PARD6G, PARP10, PBX4, PC, PCMTD1, PDCD1, PDCD2L, PDF, PDGFB, PDK1, PEX11G, PEX16, PGBD4, PHETA1, PHF3, PHKG1, PHLDB3, PIGQ, PIK3C2A, PLA2G15, PLEKHD1, PLPPR3, PLSCR3, PLXNA1, PODXL2, POLD1, POLRMT, POMP, PPFIA3, PPM1N, PPP1R12C, PPP1R13L, PPP1R14B, PPP1R16A, PPP1R27, PPP1R35, PPP1R3F, PPP2R3A, PRDM8, PRICKLE4, PRKAR1B, PRR5, PRR7, PRRT3, PRX, PTCH2, PTDSS2, PTGDR2, PTPRCAP, PTPRN, PUSL1, QRFP, QRICH2, RAB26, RABEP2, RABGGTA, RANBP6, RAP1B, RASA4, RASA4B, RASSF7, RDH10, RDH14, RECQL4, REL, REX1BD, RFNG, RHBDD3, RHPN1, RIMBP3, RIMBP3B, RIMBP3C, RMDN3, RNASE10, RNF103-CHMP3, RNF139, RNF215, RNH1, ROMO1, RPP25, RPP25L, RPS19BP1, RPS3A, RPUSD1, RRBP1, RRP9, RTP5, RYR1, SAC3D1, SACK1D, SACK1F, SAMD11, SARDH, SCAMP1, SCAND1, SCFD2, SCNN1D, SCRIB, SCRN2, SDHAF1, SDSL, SEC22B, SELENOM, SEMA3G, SEMA6B, SEMA6C, SGTB, SH2D2A, SHISAL2A, SIKE1, SLC26A1, SLC27A1, SLC2A6, SLC33A2, SLC34A3, SLC35D1, SLC39A13, SLC39A4, SLC49A3, SLC52A2, SLC5A3, SLC75A1, SLIT1, SLX1A, SLX1B, SMAD5, SMC6, SMTNL1, SNTA1, SNX4, SOAT1, SOWAHC, SPATC1L, SPIRE2, SPNS2, SPRN, SRPK3, SS18, ST7, STEAP3, STK26, STK32C, SYNPO2L, TAF1B, TAS1R3, TBC1D24, TBL3, TBXA2R, TCEA1, TEDC1, TEFM, TEKTIP1, TELO2, TEN1, TFAP2E, THAP12, THEM6, TIMM29, TJP3, TLNRD1, TMDD1, TMED1, TMEM102, TMEM106B, TMEM123, TMEM143, TMEM160, TMEM161A, TMEM168, TMEM191B, TMEM191C, TMEM201, TMEM204, TMEM217, TMEM238, TMEM266, TMEM9, TMPRSS5, TMUB1, TNFRSF18, TNFRSF4, TNK1, TOGARAM2, TOMM20L, TONSL, TOR4A, TP53I13, TPGS1, TPPP, TPRN, TRADD, TREM2, TREX2, TRIM74, TRMT13, TRPM7, TSEN54, TSNARE1, TSR3, TSSK6, TTC14, TTC22, TTYH1, TUBD1, UCN, UNC5A, UQCC3, UVSSA, VAMP4, VPS29, VTN, WDR18, WDR24, WDR38, WDR88, WDR90, WDR97, WFIKKN1, WFS1, WNK4, XKR6, XPO1, XPR1, YDJC, ZACN, ZBED1, ZBTB32, ZBTB45, ZFPM1, ZMAT5, ZMYND19, ZNF205, ZNF213, ZNF264, ZNF292, ZNF324B, ZNF347, ZNF354A, ZNF354B, ZNF358, ZNF414, ZNF443, ZNF444, ZNF451, ZNF503, ZNF585B, ZNF605, ZNF668, ZNF688, ZNF703, ZNF750, ZNF775, ZNF853, ZNF91, ZNHIT2, ZNRD2, ZNRF1, ZSCAN18, ZSWIM9
Column: 12967_2024_5876_MOESM5_ESM.xlsx-blue-A1BG

Genes (221): ACKR2, ACTL10, ACTR6, ADAMTSL5, ADCY6, ADORA1, ADRB1, AGRN, ANGPTL4, ARHGAP23, ARHGAP39, ARHGEF17, ARPC5, ASCL2, ASIC1, ATF7IP, AVPR2, BAIAP2L2, BAMBI, BARHL1, BFSP1, BPGM, BTF3L4, C2orf81, C3, C4A, C4B, CALB1, CALHM1, CDCA5, CFAP97, CHGA, CIMIP2A, CKM, CLDN23, CLDN5, CLEC18C, CLEC1B, CMPK2, CNTNAP2, COL13A1, COL7A1, COX7C, CPNE6, CRYM, DCANP1, DIPK2B, DNAH2, DNM1, EBF4, EEF1AKMT1, EHHADH, EIF2A, EIF4E, EIF5B, ELL2, ELOVL7, EPC2, EPHA2, EPOR, EXOC3L2, EXOC6B, FAM246A, FBXO30, FBXO4, FGF22, FOXD2, FOXE1, FZD3, GADD45GIP1, GALE, GALNT8, GALNT9, GAS2L1, GFRA2, GGTLC2, GJC2, GJD3, GLS, GNG14, GNPDA2, GP1BB, GP9, GPR17, GPR25, GPR52, GRIFIN, H2AC15, HAS1, HES4, HIGD1C, ICA1L, ICAM5, IFI44L, IFI6, IFITM1, IGF2, ING3, ISG15, ITGB4, JSRP1, KCNG2, KCNQ4, KCP, KCTD3, KCTD9, KIFC3, KLC3, KLF1, KRAS, LAMB2, LBX2, LIPN, LMNA, LNPK, LOXL1, LY6E, MAFA, MAGT1, MANEA, MED16, MELTF, MICALL2, MNMIP1, MOV10L1, MPL, MST1R, MT-ND3, MT2A, MTCL1, MTSS2, MYL5, NAPRT, NDUFA12, NFYB, NIPAL2, NR2C1, NT5DC2, OBSL1, OSBPL9, OTX1, PANO1, PCDH9, PDCD10, PDE5A, PDZD7, PIP4K2A, PIP5KL1, PLXNB3, POC1B, PODNL1, POMT2, PPP2CB, PRKD3, PROSER1, PSMA6, PSMC6, PTS, PTX4, PYCR1, RASL10A, RCOR2, RGPD2, RIOK3, RNF207, RNF208, RSPH6A, SANBR, SAXO6, SCN1B, SEC61A2, SEPSECS, SERPINE3, SFTPD, SHOC2, SIGLEC1, SKIC3, SLC22A31, SMAD1, SMIM1, SMTN, SNAP23, SPATA25, SPC24, SPHK1, SUCNR1, SYNM, TAF11L10, TAF11L5, TAF11L6, TAF11L7, TAF11L9, TAF13, TAF1A, TECTA, TGFB1I1, TMEM52, TMPRSS9, TMX3, TRIM47, TRIQK, UEVLD, UGT8, UPK3A, USP12, UTF1, VEZT, VWF, YOD1, ZBTB43, ZC3H12C, ZHX1, ZMYM1, ZMYND10, ZNF177, ZNF233, ZNF283, ZNF367, ZNF425, ZNF649, ZNF707
Column: 12967_2024_5876_MOESM5_ESM.xlsx-brown-ABCC3

Genes (98): ADAMTS6, APIP, AREG, ATG4C, ATPSCKMT, BORA, C18orf21, CAMTA1, CCDC87, CEP162, CISD1, CKAP2, CLINT1, COPS4, CWC15, CYP3A5, DDI2, DDX1, DLGAP1, DNAJB9, EFCAB7, ELP2, EVI2A, FAM111B, FAM227B, FANCB, FDXACB1, GCC2, GLT8D1, GOLGA7, GPR183, GTF2H5, HPGD, HPRT1, HSPE1, KIAA1586, LYSMD3, MBIP, ME1, MFSD8, MORF4L1, NACA, NDFIP2, NDUFA5, NEDD4, NME7, NREP, NUCB2, NUP35, OCIAD2, PAIP2, PAIP2B, PAPPA, PARPBP, PHTF2, PPHLN1, PPP3CB, PPWD1, PRELID3B, PTPRG, RABL3, RARRES2, RFESD, RNF6, RPF2, RPGRIP1L, RPL23A, RTKN2, SENP8, SH3GLB1, SLC38A9, SMC2, SMC3, SMN1, SMN2, SMNDC1, SNAI1, SYNCRIP, TAS2R14, TEK, THAP2, THOC1, TICAM2, TRDMT1, TSGA10, TTLL7, UBE2C, VTA1, YTHDF3, ZBTB11, ZC3H11C, ZNF121, ZNF25, ZNF281, ZNF300, ZNF571, ZNF845, ZUP1
Column: 12967_2024_5876_MOESM5_ESM.xlsx-green-ABI3BP; 12967_2024_5876_MOESM6_ESM.xlsx-Bacteroides_G_MEgreen-ABI3BP; 12967_2024_5876_MOESM6_ESM.xlsx-Clostridium_AQ_MEgreen-ABI3BP; 12967_2024_5876_MOESM6_ESM.xlsx-Pararoseburia_MEgreen-ABI3BP

Genes (37): B3GAT2, BIRC7, C8orf44-SGK3, CD69, CHEK2, CLEC12B, COG5, DOCK6, F12, FFAR3, FRG1, FSD1L, GGT5, GPRC5C, GPRC5D, HRH4, ITGB3BP, KCNJ1, LACTB2, LAMTOR3, LEPROT, LRRC17, LYPLAL1, MEX3A, MTARC2, MUC1, NUP37, PGAM2, PRSS22, PRUNE2, RET, SGO1, SLC45A3, TATDN1, TFPI, TIPIN, TMEM67
Column: 12967_2024_5876_MOESM5_ESM.xlsx-greenyellow-AASS; 12967_2024_5876_MOESM6_ESM.xlsx-Enterococcus_I_MEgreenyellow-AASS

Genes (119): ACTR10, ACYP1, ANGPTL1, APOC2, APOL4, ASAH2, ASAH2B, AZU1, BOLA3, BTF3, CCDC121, CCN5, CCSER1, CFAP46, CGRRF1, CKB, CLDN22, CLEC2B, CLEC5A, DEFA1, DEFA1B, DEFA3, DNAI2, DNASE1L2, EBI3, EFCAB10, EFNA5, EIF2S3B, ELANE, ETV7, F2RL3, FAM149A, FIGNL1, GAL3ST2, GAREM1, GNRHR, GPR15, GPR153, GREB1, GYPA, GYPB, H1-7, H3C2, HAUS1, HBEGF, HLA-DRB5, HSPA14, IER3IP1, IGF2BP3, IMPG2, INAVA, IPO11, ITGB1BP2, KANTR, KIF19, KIZ, KLK14, KNL1, LOC128092252, LRRC39, MAPK8IP2, MARVELD3, MED6, MESP1, MGST1, MIOX, NBL1, NT5M, NUPR1, ODAD1, PAICS, PCGF5, PIMREG, POLR2K, PPM1B, PRCD, RAMP1, RBM12B, RGS9BP, RHAG, RHBDL1, S100A1, SEC63, SESN3, SGO2, SH2D6, SKOR1, SLC10A4, SLC10A7, SLC27A2, SLC39A5, SLC9A3, SOX5, SPATA31E1, SPDL1, SPEF2, SQLE, SSX2IP, STARD4, TAS2R19, TAS2R43, TBCCD1, TDRD12, TEX9, TGDS, THAP9, TM9SF3, TOP2A, TPSG1, TSN, UBE2K, UCHL3, UPF3B, VEPH1, VPS13A, VSNL1, ZNF208, ZNF528, ZNF628
Column: 12967_2024_5876_MOESM5_ESM.xlsx-grey-ACSM3; 12967_2024_5876_MOESM6_ESM.xlsx-Enterococcus_I_MEgrey-ACSM3; 12967_2024_5876_MOESM6_ESM.xlsx-Oribacterium_MEgrey-ACSM3

Genes (53): ACKR4, APBB2, ARHGAP6, ARL6, BNIP3L, CBL, CERKL, CFAP210, CHRNA7, CLEC6A, CMC4, COMMD8, CP, CRYBA1, CTH, FABP5, FBXO7, GPM6B, GYPE, HRH3, JAZF1, KLRC1, KRTAP10-11, KRTAP12-3, LRIF1, MAP1LC3B2, P2RY12, P4HA2, PCBP3, PGPEP1L, PSMA2, PUS3, RGS18, SDC2, SERPING1, SFRP2, SPOCD1, STIL, TAS2R13, TEKT2, TF, TGFBR1, TLR2, TMEM126A, TNFSF8, TPH1, TRAT1, TRIM61, TSPAN2, VASH2, ZC3H11B, ZNF613, ZNF93
Column: 12967_2024_5876_MOESM5_ESM.xlsx-magenta-ABCA10

Genes (56): AURKA, C1orf162, C3orf52, C9orf78, CCR6, CYSLTR1, DNAJB7, DRC9, EMC2, ENKUR, FKBP3, FN3K, GCOM1, GLMN, GPR22, GSK3B, IDI2, IL13RA1, KCNK17, KIR2DL4, KLRF1, LSM5, LZTFL1, MRPL1, MRPL13, MRPL47, MS4A14, NECAB1, NOC3L, NRG4, NUAK1, OAT, PIGK, PLN, PTEN, PTP4A1, RAB2B, RAD54B, RBM27, RBSN, RNASE2, SERPINE1, SGCB, SH3BGRL2, SLC5A11, SPATA6, SPX, STX19, TAS2R20, TIMM23, TNIP3, TREML4, TTC9C, WDHD1, XRCC4, ZC3H11A
Column: 12967_2024_5876_MOESM5_ESM.xlsx-pink-ABCC4; 12967_2024_5876_MOESM6_ESM.xlsx-CAG_882_MEpink-ABCC4; 12967_2024_5876_MOESM6_ESM.xlsx-Oscillibacter_MEpink-ABCC4

Genes (52): APOE, ASIP, BOK, C4orf33, CCDC14, CCDC3, CCDC66, CCM2L, CDH20, COL1A1, COL4A2, COX7A1, CRIP3, CYP2F1, DNA2, DSTN, EAF2, EFCAB13, ENAH, ESPN, EVPL, GPR34, GRM2, GSAP, GTF2A1, IQCB1, KBTBD12, KMO, MACROD2, MBLAC1, MOSPD1, MZT1, NTN5, PGA3, PGBD5, POLR1F, PPP3R1, RAB27B, RARB, RNF112, RPL22L1, SIGLEC11, SNX3, TAS2R50, TEDC2, TMEM158, TRIM54, ZBTB6, ZDHHC13, ZNF280D, ZNF700, ZNG1A
Column: 12967_2024_5876_MOESM5_ESM.xlsx-purple-ANKDD1B; 12967_2024_5876_MOESM6_ESM.xlsx-Megasphaera_MEpurple-ANKDD1B

Genes (88): ACKR1, ADCY4, ADM, ASPRV1, B3GNT8, CBS, CCN3, CEBPZOS, CERS1, CIMAP1B, CLIC4, COL9A3, CRACDL, CRACR2B, CUEDC1, DCST2, DGAT1, ELMO3, FAM174A, FRMD8, FSCN1, FUT7, GNB4, HELZ2, HPD, IRF7, KATNB1, KISS1R, LIMS2, LINGO3, LRFN1, LRP3, LRWD1, MADCAM1, MAP1S, MXD3, MYH7B, NACAD, NECTIN1, NRM, NTNG2, NUP153, OSCAR, OSM, PALD1, PEAK3, PICK1, PMM1, PROSER2, PRSS36, PRSS53, PRSS8, PSME4, PTH2R, PYCARD, RABAC1, REC8, SAMD8, SCNN1A, SCRT2, SERAC1, SH2B2, SHE, SIGLEC15, SIRT6, SLC15A3, SLC67A1, SNX32, SORCS2, SPATA2L, SPINT1, TESMIN, THBD, THNSL1, TIGD3, TMEM200B, TRIM13, TRIM9, UBTD1, ZBTB46, ZBTB47, ZCCHC7, ZDHHC12, ZDHHC17, ZNF467, ZNF569, ZNF625, ZNF865
Column: 12967_2024_5876_MOESM5_ESM.xlsx-red-ABCC6

Paper: PMC11577717 (part 4 of 12)
